Paper: PMC7067748
Source: Rummagene, which extracts columns of genes from supplementary tables. Genes are given as human symbols even where the study used another organism, and not in the table's order.

Column: Table_1.xls-Table_S1-SAMP_miRNA_k6
Caption: Integrated analyses were performed on a subset of 176 samples (the core-set) (**Supplementary Table 1**)  Click here for additional data file
Genes (5): C2, C3, C4A, C5, C6

Column: Table_1.xls-Table_S8-Input_ID
Caption: Integrated analyses were performed on a subset of 176 samples (the core-set) (**Supplementary Table 1**)  Click here for additional data file
Genes (1044): ABCA1, ABCC9, ABL1, ABL2, ACAN, ACOT9, ACTA2, ACTN1, ACVR1, ACVRL1, ADAM12, ADAM19, ADAMTS1, ADAMTS10, ADAMTS12, ADAMTS14, ADAMTS16, ADAMTS2, ADAMTS3, ADAMTS4, ADAMTS5, ADAMTS6, ADAMTS7, ADAMTSL2, ADGRA2, ADGRE1, ADGRE2, ADGRF5, ADGRG3, ADGRL4, ADORA1, ADRA1B, AEBP1, AFAP1, AFAP1L1, AIF1, AJAP1, AK5, AKAP12, AKT3, ALDH1L2, ALOX5AP, ALPK2, AMIGO2, AMPH, AMZ1, ANGPT1, ANGPT2, ANGPTL2, ANO6, ANTXR1, ANXA5, ANXA6, APBA2, APBB2, APCDD1L, APLN, APOBR, APOE, APP, AQP9, ARHGAP22, ARHGAP31, ARHGEF10, ARHGEF17, ARHGEF25, ARHGEF6, ARID5A, ARMC9, ARMCX1, ARMH4, ARSB, ARSI, ASAP1, ASPN, ATP10A, ATP6V0D2, ATP8A2, ATP8B2, AVPR1A, AXL, B3GNT9, BACE1, BASP1, BATF3, BCAT1, BCL2A1, BCL6B, BEND6, BGN, BICC1, BMERB1, BMF, BMP1, BMP8A, BNC2, BTBD19, C1QC, C1QTNF1, C1QTNF6, C1R, C1S, C1orf216, C1orf54, C3AR1, C3orf18, C5AR1, C5orf46, CACNA1H, CALD1, CALHM5, CALU, CAMK1G, CAMK2A, CAV1, CAVIN1, CAVIN3, CBLB, CCDC102A, CCDC102B, CCDC3, CCDC8, CCDC80, CCDC88A, CCDC89, CCIN, CCL11, CCL13, CCL2, CCL3, CCL3L1, CCL4, CCL4L2, CCL7, CCL8, CCN1, CCN2, CCN4, CCR1, CD14, CD163, CD209, CD248, CD276, CD300A, CD300C, CD300E, CD300LF, CD80, CD83, CD86, CD93, CDC42EP3, CDH11, CDH13, CDH2, CDH6, CDK14, CDYL2, CEBPE, CEP112, CERCAM, CETP, CFAP161, CHN1, CHPF, CHPF2, CHRD, CHRNA1, CHST1, CHST11, CHST14, CHST15, CHSY1, CHSY3, CIBAR1, CLDN14, CLEC11A, CLEC4A, CLEC5A, CLIC4, CLIP2, CLIP3, CLMP, CMKLR1, CMTM3, CNIH3, CNPY4, CNRIP1, CNTNAP1, COL10A1, COL11A1, COL12A1, COL13A1, COL15A1, COL16A1, COL18A1, COL1A1, COL1A2, COL22A1, COL23A1, COL24A1, COL27A1, COL3A1, COL4A1, COL4A2, COL5A1, COL5A2, COL5A3, COL6A1, COL6A2, COL6A3, COL7A1, COL8A1, COL8A2, COLEC12, COLGALT1, CORIN, COX7A1, CPQ, CPXM1, CPZ, CRISPLD1, CRISPLD2, CRYGN, CSDC2, CSF1, CSF1R, CSF2, CSGALNACT2, CSMD2, CSPG4, CTHRC1, CTSK, CTSL, CTSZ, CXCL5, CXCL8, CYBB, CYGB, CYS1, CYTH3, CYTH4, DAB1, DAB2, DACT1, DACT3, DAPK3, DCBLD1, DCHS1, DCLK2, DCLK3, DCN, DDR2, DENND2A, DENND5A, DGKI, DIXDC1, DKK2, DKK3, DLC1, DLG4, DLL4, DOCK4, DOK2, DOK5, DOK6, DPYSL2, DPYSL3, DRAM1, DRP2, DSE, DSEL, DYNLT5, DYSF, EBF1, ECE1, ECM2, EDA2R, EDIL3, EDNRA, EFEMP2, EGFL6, EGFLAM, EHD2, ELFN1, ELMOD1, ELOVL2, EMILIN1, EMILIN2, EML1, EMP3, ENG, ENOX1, ENPEP, ENTPD1, EOGT, EPOR, EPYC, ERG, ERMN, ESM1, ETS1, EVA1A, EVA1B, EVC, EVI2A, EXOC3L1, EXT1, EXTL2, F13A1, F2R, F2RL2, FADS2, FADS3, FAM167B, FAM20A, FAM20C, FAP, FAT4, FBLN2, FBLN5, FBLN7, FBN1, FBXL7, FCAR, FCER1G, FCGR1A, FCGR2A, FCGR2B, FCGR2C, FCGR3A, FCHSD2, FERMT2, FEZ1, FGF1, FGF5, FGFR1, FHL3, FHOD1, FHOD3, FIBIN, FILIP1L, FJX1, FKBP10, FKBP14, FKBP7, FKBP9, FLRT2, FLT1, FLT4, FMNL1, FMNL3, FMOD, FN1, FNDC1, FNDC3B, FOXC2, FOXF1, FOXF2, FOXS1, FPR1, FPR2, FPR3, FSTL1, FSTL3, FURIN, FYN, G0S2, GABRD, GALNT15, GALNT18, GALNT2, GAS1, GASK1B, GDF11, GFPT2, GGT5, GIPC3, GJA1, GJA5, GJC1, GJD3, GLI3, GLIPR1, GLIPR2, GLIS1, GLIS2, GLIS3, GLRB, GLS, GLT8D2, GNA12, GNB4, GNG11, GNG2, GPC6, GPR141, GPR162, GPR173, GPR176, GPR34, GPR4, GPR68, GPR84, GPR85, GPSM1, GPX7, GPX8, GRAMD1A, GREM1, GRIA3, GRID1, GRP, GSDME, GUCA1A, GUCY1A1, GUCY1A2, GUCY1B1, GXYLT2, GYPC, HAPLN3, HAS2, HAVCR2, HCK, HECW1, HEG1, HEY2, HEYL, HGF, HHIPL1, HIC1, HIP1, HK3, HLX, HMCN1, HOXD8, HRH1, HRH2, HSD11B1, HSPA12A, HSPA12B, HSPB2, HSPG2, HTR1B, HTR2A, HTRA1, HTRA3, IBSP, ICAM1, ICAM5, IFFO1, IGDCC4, IGF1R, IGF2, IGFBP7, IGFL3, IGSF21, IGSF6, IHO1, IKBIP, IL10, IL11, IL1R1, IL24, IL2RA, IL31RA, IL32, IL4I1, IL6, IL7R, ILK, INHBA, INSYN2B, IQSEC1, IRAG1, ISLR, ISLR2, ITGA1, ITGA11, ITGA4, ITGA5, ITGAV, ITGAX, ITGB1, ITGB2, ITGB3, ITGB5, ITGBL1, JAM3, JCAD, KANK4, KATNAL1, KCND2, KCNE4, KCNJ12, KCNJ8, KCNK13, KCNN2, KCNN3, KCNQ3, KDELR3, KDR, KIAA1755, KIF17, KIF26B, KIFC3, KIRREL1, KLHL38, KLHL5, LAIR1, LAMA1, LAMA2, LAMA4, LAMB1, LAMB2, LAMC1, LAMC2, LAMC3, LAMP5, LAPTM5, LARP6, LBH, LCP1, LCP2, LDB2, LGALS1, LHFPL2, LHFPL6, LILRA2, LILRA5, LILRA6, LILRB1, LILRB2, LILRB3, LILRB4, LIMS1, LIMS3, LIN7A, LINGO1, LIX1L, LMCD1, LOX, LOXL1, LOXL2, LOXL3, LPAR4, LPL, LRCH2, LRP1, LRP12, LRRC15, LRRC17, LRRC25, LRRC3, LRRC32, LRRC8C, LRRN4CL, LTBP1, LTBP2, LUM, LYPD1, LZTS1, MAGED4B, MAGEH1, MAGEL2, MAMLD1, MAP1A, MAP1B, MAP3K12, MAP3K7CL, MAPK11, MAPK12, MARVELD1, MATN3, MB21D2, MCAM, MCEMP1, MCHR1, MEDAG, MEF2C, MEIS3, MEX3B, MFAP2, MFGE8, MFRP, MFSD12, MICAL2, MITF, MMD, MME, MMP1, MMP10, MMP11, MMP12, MMP13, MMP14, MMP16, MMP19, MMP2, MMP23B, MMP3, MMP8, MMP9, MNDA, MOV10L1, MPDZ, MRAS, MRC1, MRC2, MRGPRF, MRTFA, MS4A14, MS4A4A, MS4A7, MSANTD3, MSC, MSN, MSR1, MSRB3, MTCL3, MXRA5, MXRA8, MYADM, MYH9, MYL9, MYLK, MYO1B, MYO1F, MYO9B, NAALADL1, NACAD, NALCN, NAP1L3, NCOR2, NES, NETO1, NEXN, NFATC4, NHSL2, NID1, NID2, NINJ1, NKAIN4, NLGN2, NLRP3, NNMT, NOG, NOTCH4, NOVA2, NOX4, NPR2, NPTX2, NREP, NRIP3, NRP1, NRP2, NTM, NTNG2, NUAK1, OLFM2, OLFML1, OLFML2A, OLFML2B, OLFML3, OLIG2, OLR1, OPCML, OR51E1, OR51E2, ORAI2, OSCAR, OSM, OSTM1, P2RY6, P3H1, P3H3, P4HA1, P4HA2, P4HA3, PABPC4L, PABPC5, PAG1, PALM2AKAP2, PAM, PANX1, PAPPA, PARVA, PARVB, PCBP3, PCDH12, PCDH17, PCDH18, PCDHGA12, PCDHGA4, PCNX1, PCOLCE, PDCD1LG2, PDE10A, PDE1B, PDE3A, PDE4A, PDGFA, PDGFB, PDGFC, PDGFRA, PDGFRB, PDGFRL, PDLIM3, PDLIM7, PDPN, PEG3, PELO, PFKFB3, PGF, PGM2L1, PHC2, PHLDB1, PI15, PIEZO2, PIK3R6, PILRA, PKIG, PLA2G15, PLA2G7, PLAU, PLAUR, PLBD2, PLEK, PLEKHO1, PLEKHO2, PLOD1, PLOD2, PLOD3, PLPP4, PLPP7, PLPPR4, PLXDC1, PLXNA1, PLXNC1, PLXND1, PMEPA1, PMP22, PNMA8B, PODNL1, POFUT4, POGLUT2, POPDC1, POPDC3, POSTN, PPEF1, PPP1R18, PRELID3A, PRICKLE2, PRKD1, PRKG1, PRPH2, PRR16, PRR5L, PRRX1, PRRX2, PRSS23, PRXL2C, PTGDR, PTGER3, PTGFR, PTGIR, PTH1R, PTK7, PTP4A3, PTPRE, PTPRG, PTPRM, PTPRN, PTX3, PXDN, PXDNL, RAB23, RAB31, RAB33A, RAB3IL1, RAB42, RAI14, RAPGEF1, RARRES2, RASA3, RASD2, RASGRF2, RASGRP4, RASL12, RASSF8, RBFOX2, RBMS3, RCAN2, RCN3, RECK, REM1, RETN, RFLNB, RFTN1, RFTN2, RFX8, RGCC, RGS16, RGS4, RHOBTB1, RHOJ, RHOQ, RIPOR1, RIPOR3, RNASE2, RNF215, ROBO4, ROS1, RSPH9, RTL3, RTN4RL2, RUBCNL, RUNX1, RUNX1T1, RUNX2, RXFP3, S1PR2, S1PR3, SALL1, SAMD14, SAMD4A, SAMSN1, SARDH, SCARF1, SCARF2, SCG5, SCHIP1, SCN1B, SCT, SDC2, SDS, SEC23A, SEC24D, SELENOM, SEMA5B, SEMA6B, SEMA6D, SEPTIN11, SEPTIN4, SERPINE1, SERPINF1, SERPING1, SERPINH1, SFMBT2, SFXN3, SGCB, SGCD, SGIP1, SGTB, SH2B3, SH3PXD2B, SH3RF3, SHANK1, SHANK3, SHC4, SHISA2, SHISAL1, SIGLEC5, SIGLEC7, SIGLEC9, SIRPA, SLAMF8, SLC11A1, SLC12A4, SLC16A10, SLC16A3, SLC22A17, SLC22A4, SLC24A2, SLC2A14, SLC2A3, SLC2A6, SLC36A1, SLC39A13, SLC39A8, SLC8A1, SMAD7, SMIM3, SNAI1, SNAI2, SOAT1, SOX11, SOX18, SPARC, SPECC1, SPHK1, SPI1, SPOCD1, SPOCK1, SPON1, SPON2, SPP1, SPRED1, SPRY4, SRGN, SRPX, SSC5D, SSPN, ST3GAL2, ST6GALNAC5, ST8SIA2, STAB1, STARD13, STARD8, STC1, STC2, STK10, STK32B, STON1, STX2, SUGCT, SULF1, SULF2, SUSD5, SVEP1, SYDE1, SYNDIG1, SYNE1, SYNE3, SYNPO, SYT11, TAFA5, TAGLN, TBC1D2B, TBX2, TBXA2R, TCEAL7, TCF21, TCF4, TDO2, TEX29, TGFB1I1, TGFB2, TGFB3, TGFBI, TGFBR1, THBS1, THBS2, THY1, TICAM2, TIE1, TIMP1, TIMP2, TIMP3, TLR4, TM4SF18, TM6SF1, TM6SF2, TMEM119, TMEM121, TMEM132A, TMEM158, TMEM169, TMEM184B, TMEM200A, TMEM200B, TMEM200C, TMEM204, TMEM240, TMEM255B, TMEM26, TMEM263, TMEM47, TNC, TNFAIP6, TNFRSF12A, TNFRSF4, TNFRSF9, TNFSF12-TNFSF13, TNFSF4, TNN, TNS3, TOX2, TPM1, TPM2, TPST1, TRAM2, TREM1, TREM2, TRIO, TRO, TRPC3, TRPC4, TRPC6, TRPV2, TSHZ3, TSPAN11, TSPAN2, TSPAN4, TSPAN9, TTYH2, TTYH3, TUBA1A, TUBB3, TWIST1, TWIST2, TWSG1, TXNDC15, TYROBP, UBE2QL1, UBTD1, UBTD2, UCN2, UNC5C, VASH1, VAT1L, VAV2, VCAM1, VCAN, VEGFC, VENTX, VGLL3, VIM, VKORC1, VSIG4, VSTM1, VSTM4, WDR54, WDR86, WIPF1, WNT2, WTIP, XIRP1, YWHAH, ZBTB47, ZCCHC24, ZEB1, ZEB2, ZFP92, ZFPM2, ZKSCAN7, ZNF281, ZNF423, ZNF469, ZNF521, ZNF532, ZNF677, ZNF697

Column: Table_1.xls-Table_S8-Gene_Symbol
Caption: Integrated analyses were performed on a subset of 176 samples (the core-set) (**Supplementary Table 1**)  Click here for additional data file
Genes (1046): ABCA1, ABCC9, ABL1, ABL2, ACAN, ACOT9, ACTA2, ACTN1, ACVR1, ACVRL1, ADAM12, ADAM19, ADAMTS1, ADAMTS10, ADAMTS12, ADAMTS14, ADAMTS16, ADAMTS2, ADAMTS3, ADAMTS4, ADAMTS5, ADAMTS6, ADAMTS7, ADAMTSL2, ADGRA2, ADGRE1, ADGRE2, ADGRF5, ADGRG3, ADGRL4, ADORA1, ADRA1B, AEBP1, AFAP1, AFAP1L1, AGR2, AIF1, AJAP1, AK5, AKAP12, AKT3, ALDH1L2, ALOX5AP, ALPK2, AMIGO2, AMPH, AMZ1, ANGPT1, ANGPT2, ANGPTL2, ANO6, ANTXR1, ANXA5, ANXA6, APBA2, APBB2, APCDD1L, APLN, APOBR, APOE, APP, AQP9, ARHGAP22, ARHGAP31, ARHGEF10, ARHGEF17, ARHGEF25, ARHGEF6, ARID5A, ARMC9, ARMCX1, ARMH4, ARSB, ARSI, ASAP1, ASPN, ATP10A, ATP6V0D2, ATP8A2, ATP8B2, AVPR1A, AXL, AZIN2, B3GNT9, BACE1, BASP1, BATF3, BCAT1, BCL2A1, BCL6B, BEND6, BGN, BICC1, BMERB1, BMF, BMP1, BMP8A, BNC2, BTBD19, C1QC, C1QTNF1, C1QTNF6, C1R, C1S, C1orf216, C1orf54, C3AR1, C3orf18, C5AR1, C5orf46, CACNA1H, CALD1, CALHM5, CALU, CAMK1G, CAMK2A, CAV1, CAVIN1, CAVIN3, CBLB, CCDC102A, CCDC102B, CCDC3, CCDC8, CCDC80, CCDC88A, CCDC89, CCIN, CCL11, CCL13, CCL2, CCL3, CCL3L1, CCL4, CCL4L2, CCL7, CCL8, CCN1, CCN2, CCN4, CCR1, CD14, CD163, CD209, CD248, CD276, CD300A, CD300C, CD300E, CD300LF, CD80, CD83, CD86, CD93, CDC42EP3, CDH11, CDH13, CDH2, CDH6, CDK14, CDYL2, CEBPE, CEP112, CERCAM, CETP, CFAP161, CHN1, CHPF, CHPF2, CHRD, CHRNA1, CHST1, CHST11, CHST14, CHST15, CHSY1, CHSY3, CIBAR1, CLDN14, CLEC11A, CLEC4A, CLEC5A, CLIC4, CLIP2, CLIP3, CLMP, CMKLR1, CMTM3, CNIH3, CNPY4, CNRIP1, CNTNAP1, COL10A1, COL11A1, COL12A1, COL13A1, COL15A1, COL16A1, COL18A1, COL1A1, COL1A2, COL22A1, COL23A1, COL24A1, COL27A1, COL3A1, COL4A1, COL4A2, COL5A1, COL5A2, COL5A3, COL6A1, COL6A2, COL6A3, COL7A1, COL8A1, COL8A2, COLEC12, COLGALT1, CORIN, COX7A1, CPQ, CPXM1, CPZ, CRISPLD1, CRISPLD2, CRYGN, CSDC2, CSF1, CSF1R, CSF2, CSGALNACT2, CSMD2, CSPG4, CTHRC1, CTSK, CTSL, CTSZ, CXCL5, CXCL8, CYBB, CYGB, CYS1, CYTH3, CYTH4, DAB1, DAB2, DACT1, DACT3, DAPK3, DCBLD1, DCHS1, DCLK2, DCLK3, DCN, DDR2, DENND2A, DENND5A, DGKI, DIXDC1, DKK2, DKK3, DLC1, DLG4, DLL4, DOCK4, DOK2, DOK5, DOK6, DPYSL2, DPYSL3, DRAM1, DRP2, DSE, DSEL, DYNLT5, DYSF, EBF1, ECE1, ECM2, EDA2R, EDIL3, EDNRA, EFEMP2, EGFL6, EGFLAM, EHD2, ELFN1, ELMOD1, ELOVL2, EMILIN1, EMILIN2, EML1, EMP3, ENG, ENOX1, ENPEP, ENTPD1, EOGT, EPOR, EPYC, ERG, ERMN, ESM1, ETS1, EVA1A, EVA1B, EVC, EVI2A, EXOC3L1, EXT1, EXTL2, F13A1, F2R, F2RL2, FADS2, FADS3, FAM167B, FAM20A, FAM20C, FAP, FAT4, FBLN2, FBLN5, FBLN7, FBN1, FBXL7, FCAR, FCER1G, FCGR1A, FCGR2A, FCGR2B, FCGR3A, FCHSD2, FERMT2, FEZ1, FGF1, FGF5, FGFR1, FHL3, FHOD1, FHOD3, FIBIN, FILIP1L, FJX1, FKBP10, FKBP14, FKBP7, FKBP9, FLRT2, FLT1, FLT4, FMNL1, FMNL3, FMOD, FN1, FNDC1, FNDC3B, FOXC2, FOXF1, FOXF2, FOXS1, FPR1, FPR2, FPR3, FSTL1, FSTL3, FURIN, FYN, G0S2, GABRD, GALNT15, GALNT18, GALNT2, GAS1, GASK1B, GDF11, GFPT2, GGT5, GIPC3, GJA1, GJA5, GJC1, GJD3, GLI3, GLIPR1, GLIPR2, GLIS1, GLIS2, GLIS3, GLRB, GLS, GLT8D2, GNA12, GNB4, GNG11, GNG2, GPC6, GPR141, GPR162, GPR173, GPR176, GPR34, GPR4, GPR68, GPR84, GPR85, GPSM1, GPX7, GPX8, GRAMD1A, GREM1, GRIA3, GRID1, GRP, GSDME, GUCA1A, GUCY1A1, GUCY1A2, GUCY1B1, GXYLT2, GYPC, HAPLN3, HAS2, HAVCR2, HCK, HECW1, HEG1, HEY2, HEYL, HGF, HHIPL1, HIC1, HIP1, HK3, HLX, HMCN1, HOXD8, HRH1, HRH2, HSD11B1, HSPA12A, HSPA12B, HSPB2, HSPG2, HTR1B, HTR2A, HTRA1, HTRA3, IBSP, ICAM1, ICAM5, IFFO1, IGDCC4, IGF1R, IGF2, IGFBP7, IGFL3, IGSF21, IGSF6, IHO1, IKBIP, IL10, IL11, IL1R1, IL24, IL2RA, IL31RA, IL32, IL4I1, IL6, IL7R, ILK, INHBA, INSYN2B, IQSEC1, IRAG1, ISLR, ISLR2, ITGA1, ITGA11, ITGA4, ITGA5, ITGAV, ITGAX, ITGB1, ITGB2, ITGB3, ITGB5, ITGBL1, JAM3, JCAD, KANK4, KATNAL1, KCND2, KCNE4, KCNJ12, KCNJ8, KCNK13, KCNN2, KCNN3, KCNQ3, KDELR3, KDR, KIAA1755, KIF17, KIF26B, KIFC3, KIRREL1, KLHL38, KLHL5, LAIR1, LAMA1, LAMA2, LAMA4, LAMB1, LAMB2, LAMC1, LAMC2, LAMC3, LAMP5, LAPTM5, LARP6, LBH, LCP1, LCP2, LDB2, LGALS1, LHFPL2, LHFPL6, LILRA2, LILRA5, LILRA6, LILRB1, LILRB2, LILRB3, LILRB4, LIMS1, LIMS3, LIN7A, LINGO1, LIX1L, LMCD1, LOX, LOXL1, LOXL2, LOXL3, LPAR4, LPL, LRCH2, LRP1, LRP12, LRRC15, LRRC17, LRRC25, LRRC3, LRRC32, LRRC8C, LRRN4CL, LTBP1, LTBP2, LUM, LYPD1, LZTS1, MAGED4B, MAGEH1, MAGEL2, MAMLD1, MAP1A, MAP1B, MAP3K12, MAP3K7CL, MAPK11, MAPK12, MARVELD1, MATN3, MB21D2, MCAM, MCEMP1, MCHR1, MEDAG, MEF2C, MEIS3, MEX3B, MFAP2, MFGE8, MFRP, MFSD12, MICAL2, MITF, MMD, MME, MMP1, MMP10, MMP11, MMP12, MMP13, MMP14, MMP16, MMP19, MMP2, MMP23B, MMP3, MMP8, MMP9, MNDA, MOV10L1, MPDZ, MRAS, MRC1, MRC2, MRGPRF, MRTFA, MS4A14, MS4A4A, MS4A7, MSANTD3, MSC, MSN, MSR1, MSRB3, MTCL3, MXRA5, MXRA8, MYADM, MYH9, MYL9, MYLK, MYO1B, MYO1F, MYO9B, NAALADL1, NACAD, NALCN, NAP1L3, NCOR2, NES, NETO1, NEXN, NFATC4, NHSL2, NID1, NID2, NINJ1, NKAIN4, NLGN2, NLRP3, NNMT, NOG, NOTCH4, NOVA2, NOX4, NPR2, NPTX2, NREP, NRIP3, NRP1, NRP2, NTM, NTNG2, NUAK1, OLFM2, OLFML1, OLFML2A, OLFML2B, OLFML3, OLIG2, OLR1, OPCML, OR51E1, OR51E2, ORAI2, OSCAR, OSM, OSTM1, P2RY6, P3H1, P3H3, P4HA1, P4HA2, P4HA3, PABPC4L, PABPC5, PAG1, PALM2AKAP2, PAM, PANX1, PAPPA, PARVA, PARVB, PCBP3, PCDH12, PCDH17, PCDH18, PCDHGA12, PCDHGA4, PCNX1, PCOLCE, PDCD1LG2, PDE10A, PDE1B, PDE3A, PDE4A, PDGFA, PDGFB, PDGFC, PDGFRA, PDGFRB, PDGFRL, PDLIM3, PDLIM7, PDPN, PEG3, PELO, PFKFB3, PGF, PGM2L1, PHC2, PHLDB1, PI15, PIEZO2, PIK3R6, PILRA, PKIG, PLA2G15, PLA2G7, PLAU, PLAUR, PLBD2, PLEK, PLEKHO1, PLEKHO2, PLOD1, PLOD2, PLOD3, PLPP4, PLPP7, PLPPR4, PLXDC1, PLXNA1, PLXNC1, PLXND1, PMEPA1, PMP22, PNMA8B, PODNL1, POFUT4, POGLUT2, POPDC1, POPDC3, POSTN, PPEF1, PPP1R18, PRELID3A, PRICKLE2, PRKD1, PRKG1, PRPH2, PRR16, PRR5L, PRRX1, PRRX2, PRSS23, PRXL2C, PTGDR, PTGER3, PTGFR, PTGIR, PTH1R, PTK7, PTP4A3, PTPRE, PTPRG, PTPRM, PTPRN, PTX3, PXDN, PXDNL, RAB23, RAB31, RAB33A, RAB3IL1, RAB42, RAI14, RAPGEF1, RARRES2, RASA3, RASD2, RASGRF2, RASGRP4, RASL12, RASSF8, RBFOX2, RBMS3, RCAN2, RCN3, RECK, REM1, RETN, RFLNB, RFTN1, RFTN2, RFX8, RGCC, RGS16, RGS4, RHOBTB1, RHOJ, RHOQ, RIPOR1, RIPOR3, RNASE2, RNF215, ROBO4, ROS1, RSPH9, RTL3, RTN4RL2, RUBCNL, RUNX1, RUNX1T1, RUNX2, RXFP3, S1PR2, S1PR3, SALL1, SAMD14, SAMD4A, SAMSN1, SARDH, SCARF1, SCARF2, SCG5, SCHIP1, SCN1B, SCT, SDC2, SDS, SEC23A, SEC24D, SELENOM, SEMA5B, SEMA6B, SEMA6D, SEPTIN11, SEPTIN4, SERPINE1, SERPINF1, SERPING1, SERPINH1, SFMBT2, SFXN3, SGCB, SGCD, SGIP1, SGTB, SH2B3, SH3PXD2B, SH3RF3, SHANK1, SHANK3, SHC4, SHISA2, SHISAL1, SIGLEC5, SIGLEC7, SIGLEC9, SIRPA, SLAMF8, SLC11A1, SLC12A4, SLC16A10, SLC16A3, SLC22A17, SLC22A4, SLC24A2, SLC2A14, SLC2A3, SLC2A6, SLC36A1, SLC39A13, SLC39A8, SLC8A1, SMAD7, SMIM10, SMIM3, SNAI1, SNAI2, SOAT1, SOX11, SOX18, SPARC, SPECC1, SPHK1, SPI1, SPOCD1, SPOCK1, SPON1, SPON2, SPP1, SPRED1, SPRY4, SRGN, SRPX, SSC5D, SSPN, ST3GAL2, ST6GALNAC5, ST8SIA2, STAB1, STARD13, STARD8, STC1, STC2, STK10, STK32B, STON1, STX2, SUGCT, SULF1, SULF2, SUSD5, SVEP1, SYDE1, SYNDIG1, SYNE1, SYNE3, SYNPO, SYT11, TAFA5, TAGLN, TBC1D2B, TBX2, TBXA2R, TCEAL7, TCF21, TCF4, TDO2, TEX29, TGFB1I1, TGFB2, TGFB3, TGFBI, TGFBR1, THBS1, THBS2, THY1, TICAM2, TIE1, TIMP1, TIMP2, TIMP3, TLR4, TM4SF18, TM6SF1, TM6SF2, TMEM119, TMEM121, TMEM132A, TMEM158, TMEM169, TMEM184B, TMEM200A, TMEM200B, TMEM200C, TMEM204, TMEM240, TMEM255B, TMEM26, TMEM263, TMEM47, TNC, TNFAIP6, TNFRSF12A, TNFRSF4, TNFRSF9, TNFSF12-TNFSF13, TNFSF4, TNN, TNS3, TOX2, TPM1, TPM2, TPST1, TRAM2, TREM1, TREM2, TRIO, TRO, TRPC3, TRPC4, TRPC6, TRPV2, TSHZ3, TSPAN11, TSPAN2, TSPAN4, TSPAN9, TTYH2, TTYH3, TUBA1A, TUBB3, TWIST1, TWIST2, TWSG1, TXNDC15, TYROBP, UBE2QL1, UBTD1, UBTD2, UCN2, UNC5C, VASH1, VAT1L, VAV2, VCAM1, VCAN, VEGFC, VENTX, VGLL3, VIM, VKORC1, VSIG4, VSTM1, VSTM4, WDR54, WDR86, WIPF1, WNT2, WTIP, XIRP1, YWHAH, ZBTB47, ZCCHC24, ZEB1, ZEB2, ZFP92, ZFPM2, ZKSCAN7, ZNF281, ZNF423, ZNF469, ZNF521, ZNF532, ZNF677, ZNF697
